Gene lists read by software from the paper's tables and supplementary files (Rummagene). Names were converted to human gene symbols, whatever the organism studied; row order is not kept.

Genes (41): NDUFA2, FNDC10, DPM3, OST4, DPYSL3, ATP5PD, ALG14, NEDD8, ALDH7A1, ANAPC15, PXMP4, GALNT16, KITLG, BCKDHB, ALDH1A2, ASRGL1, CRYZ, STMN1, KCNC4, OAT, BEND6, AMACR, BEX3, CYB5B, ACAA2, GMNN, MME, SCARA3, VIM, MIEN1, UQCR10, RRM1, PBK, IVD, RERG, GPC3, CETN2, NDUFA6, TMEM106C, KLC4, FMC1
Column: mmc3.xlsx-Sheet2-Unnamed_18

Genes (673): TLE4, ZNF10, TUBB2B, SYNPO2, SLC1A3, MAP3K8, AMOTL1, CILP, SLC25A52, TWIST1, ACKR4, ZBTB43, FGB, CA1, NR4A1, ZC3H12A, AR, SSX2, LGALS9, SPDYA, INO80, PER1, RIMKLB, RIOK3, RASGRP3, ZNF473, NFKBIA, SOX4, CD86, HAPLN1, NPFFR2, PIM3, MAP3K14, IL31RA, KLRC1, SEMA7A, FBP2, NR3C1, BACH2, GAB1, SYNE1, ANKRD1, SAMHD1, UBE2L6, USP18, C1QTNF9B, ETS2, DHRS2, NR1D2, NEXN, LVRN, FABP3, ANKRD18A, ETV7, FAP, VCX3A, FST, IFI44, NEDD9, CDH9, SEMA3A, LGALS9C, PDGFA, CCR4, ACTN2, LSMEM1, CD55, POTEC, TMEM196, TNNI3K, CD34, PTHLH, IFI27, EGR1, UGT2B17, KLF6, SORBS1, TRIM36, BMP2, ANO3, APOL3, TNFSF13B, VXN, STK38L, SECTM1, LAMP3, RASGEF1B, RUNDC3B, DRC1, DNAJC14, CCL20, HES1, NEFM, TRAF6, SAMD9, TMEM200A, SCN3A, DIO2, DSG1, ANGPT2, NLRC5, PHF21A, SYNJ1, RASAL2, TENT5C, EPC1, WEE1, CCR7, MAP4K3, CASP1, OVOL1, ETS1, OXTR, TNFAIP3, ERCC6, HS3ST4, IFI44L, LRRC32, PTGS2, FGF19, SLC13A3, IL6ST, PPP4R2, EGR2, SLC6A4, TEX14, COL3A1, SPATA4, LNX1, DRD1, CCDC89, NT5C3A, DDX60L, RHOB, PAPPA, CKM, GADD45B, GRHL3, PLK2, PIM1, IFNB1, MT1X, GEM, IFNA8, KRT6B, ARC, ZNF292, HSPB8, IL32, TENT4B, RIPOR2, RAB30, DDX60, RRAD, B2M, ISG20, APOBEC3G, JMJD1C, EGR3, EFNB2, TXLNG, TRA2B, PRB2, PDZD2, ARID4B, MUC13, PLA1A, GPR17, CD84, ACSBG1, PARP9, BLID, PPP4R4, IDO1, IKZF3, GBP1, ISG15, COL7A1, H1-6, PRAMEF1, TNFSF14, COL8A1, SNX31, ANAPC2, PNPT1, FILIP1L, SNIP1, KRT17, MYCL, C1S, PTP4A1, VEGFC, TBX2, CWC25, PRB1, ATF3, SAA4, ZBTB21, STAT1, NR5A2, IFNL3, MAP3K13, ZNF704, ALOX5AP, DUSP16, PMAIP1, SAMD9L, GPBP1, TMEM217, PRDM1, PDLIM3, ADGRL3, CATSPERG, NPTX1, REC8, TENT5A, TRIML2, ALB, TBX21, PPM1K, LILRB5, NOTCH1, INSM2, BCL3, ADAMTS1, ADAM32, ABCA6, SLC24A3, MYOZ2, TBC1D12, C1orf162, CD274, C11orf96, TCIM, CREB5, TEDDM1, CSF2, POTEM, APOH, DLX2, FCGR2A, IL11, PRR18, CPEB3, RTP4, PITPNM2, FAT3, BCL2A1, IP6K1, PHYHIP, SHC4, MCAM, PLAUR, GTSE1, PLA2G4C, PNMA3, POTEB3, CDKN2AIP, SOCS3, POTEG, PLK3, MT1E, SOCS1, PDE4DIP, TLR6, TANC2, CCN4, NPR3, MAFB, C3, FAM90A1, CCNYL1, ZYG11B, NR4A2, CSF3, MT1H, CLEC4E, KLRC2, PIEZO2, SNAI1, SIRPB1, IFI35, CATSPERT, PLAAT2, CXCL2, ZNF608, REL, IFITM2, OASL, IL10RA, KYNU, ELOA2, CNN1, ZNF595, IL33R, KMO, IFNA16, FADS2, ECE2, CHD2, LAMA2, ZCCHC13, ZBTB47, BRINP2, CNGB1, NRG1, EYA1, CXCL10, SMCHD1, CXCL1, SCML2, CCDC85A, MAP4K1, MXD1, FOSL2, GFRA1, CDK17, IFNA21, IL4I1, PHOX2B, GPATCH2, CCL5, IFI6, GBX2, CYLD, PAEP, SIDT1, TNFRSF10B, GADD45G, IFNL1, CX3CL1, PPEF1, MX2, MAK, NCKAP1L, VWF, WFDC5, PRKCH, IFITM3, CXCL8, COL16A1, NUAK2, NKX6-3, ENOX1, AKAP8L, TSHZ3, FBXO36, GBP4, GFPT2, CNKSR3, SLC9A1, DUSP1, ZNF80, XAF1, MAN1A1, TRIB1, WFIKKN2, MT1G, PARP14, PER2, ARRDC3, PDE1C, COL1A2, BDKRB2, BEST3, SLC25A51, TDRD9, ERICH3, PLA2G4F, GSG1L, EPSTI1, RNF148, FGF18, DIO3, ADRB2, H2BC15, KLHDC8B, OAS3, BDKRB1, DRD3, DPYSL5, USP31, CIITA, CEP85L, PPM1E, TBC1D22B, AHRR, FGF20, APOBEC3B, BCL11B, CDO1, MT2A, PPP1R15A, ZFY, TXNIP, EPHA4, UBR1, RLF, AKAP12, NAV2, IRF7, TYROBP, ZBP1, ANKRD10, GUCY2F, SIK1, AGPAT5, POTEE, ZNF433, TBX3, RGR, HTR7, YOD1, KMT2C, SERPINB9, NFKBIE, GLI3, SNX16, CLEC4A, FRMD5, NXNL1, KRT6C, EDN1, FGD6, DUSP10, ADM, TJP1, SLC16A6, SSTR2, HAS2, TRIM43, SMAD7, RAB42, FSTL4, RAB24, GMPR, PDE4D, ZBTB10, MMP27, NCOA7, FOXJ1, CDR2, SMPX, KRTAP3-2, IL6, TRAF1, TAGAP, BATF2, IL12A, RSAD2, KCNJ2, CLSTN2, MYO16, SLC15A3, CPEB2, SCN4B, SCARA5, CH25H, PPP1R17, TRIM22, SIK3, N4BP3, HECW2, CREBBP, IRF1, IFITM1, THSD7A, RBMS3, DSC1, CCL28, LST1, VSIG2, SCUBE2, TSBP1, KRTAP1-1, GOLGA6A, KIAA0408, IL1A, SH2D4B, ALK, DUSP8, CRISPLD2, ARRDC2, TICAM1, DEFB106B, POTED, MT1M, SCTR, KCNN1, CCNL1, SGK1, ZC3HAV1, ITPKC, CXCL11, CCL2, SOD2, PTX3, TNFRSF9, ID3, NTNG2, IFIH1, LHX4, MUC4, EDAR, TNFSF10, CIART, XRN1, IFIT1, INHBA, RFTN2, PAWR, OAS2, NR0B2, HERC5, ABL2, FBXW10B, PER3, CDH6, ZBTB20, TNFAIP2, SAMD10, OAS1, IRAK2, ANKRD33B, LRP2, PNPLA5, TENM2, DNAH3, SULF1, CHRNB3, CLK1, H2AC15, FOSB, CCR8, CYTIP, SLC17A8, RASGRF2, SLC17A1, IFIT3, DLC1, VEGFD, KRT6A, THBS1, FRG2, FLRT3, HDAC9, ECSCR, CYP1A1, MMP13, TAP1, PCDH8, CDH18, UBD, TP63, ZIC4, SMCO2, RELB, C6orf58, IL7R, CCNT2, SYNPO, PTPN14, HUNK, TMEM255B, KSR1, CD69, CAMK2B, IFIT2, DDR2, FERMT3, NGFR, SSUH2, KRTAP3-1, LUZP2, SH3BP1, LMO2, HSPA6, USP8, SIX4, INSL4, PTPN21, RFX4, LYST, ADCY10, SDE2, THEMIS2, ARID3A, CRYBG2, KLF4, TPO, DNAJA4, MAP3K7CL, WFDC9, TP53BP2, INTS6, FOS, C1R, LSAMP, IFNL2, ARID5B, GPCPD1, STARD13, DNAJB4, IGF2, BST2, RRN3, MAP2, GLYATL1, RUNX1, TNKS, DCC, CACNA1G, TSC22D2, MAP4K5, TMOD1, BATF, MX1, CYTH4, RGS16, LTB, PDE4B, GBP5, CXCL3, SOCS2, GLYCTK, BDNF, SAA2, DHX58, THRB, NR1D1, CCR1, ACSL6, PROX1, CACTIN, OLFM1, FGFR1, TEK, NEFH, TNF, GATA3, NID1, RGS4, MT1B, GARIN4, CD38, H2BC11, CSRNP1, B3GALNT2, NOCT, MB21D2, CYP3A5, CHCHD1, SAA1, ACVR1C, SERTAD2, ZEB1, PARVG, CCN1, LGSN, CCM2L, VCX2, VCX, UGCG, FBN2, HHIP, CLK4, RIGI, PWWP3B, PSMB9, HSD11B1, MEP1A, GLCCI1, JUN
Column: mmc15.xlsx-DEGs-GSE33267_https_pubmed_ncbi_nlm_nih_gov_23365422_SARS-CoV_infected_human_Calu3_cells_48_hr_3_samples_Mock_48_hr_3_samples_718_upregulated_11616_downregulated
Caption: described previously for SARS-CoV-2. We identified 68 modules that had at least five genes (**Table S14**)  Table S14. SARS-CoV-1 consensus DEG and human interaction mapSARS-CoV-1 human interaction map constructed from a joint interactome of SARS-CoV-1 consensus signature and SARS-CoV-1-human interaction map

Genes (944): PRSS22, XDH, S100A4, CCL19, BIRC2, FAM219A, CTRL, F13A1, MGP, TRAFD1, ASPRV1, BDKRB1, AMPD3, TNFRSF1B, SPAG7, VCAM1, PTGES, ZMYND15, GEM, BIRC6, TNFAIP6, ADAMTS4, STX3, P2RY14, STAT1, MBD1, SIGLECL1, IFNG, PLAT, ARTN, ENPP4, PSMG4, NOS2, FBXW10B, EPHA2, GALE, ZCCHC9, SPHK1, ARID5A, OMP, CTSK, SYTL3, ADAMTS14, IGSF9, PTBP1, BLVRA, STX11, BAK1, PLEC, AREL1, TIMP1, INO80C, ESPNL, TIMP4, FASLG, RTP4, MAFK, OCSTAMP, MSRB1, EYA1, VMP1, IL1R2, CTSB, HAS1, SCARB2, UNG, EHMT1, RASA4B, ARL6IP6, MST1R, HRCT1, LRRC59, KCNK13, CDKN1A, FCRLB, LIPG, MEFV, PNPT1, SH2D5, PNP, NLGN2, PHC2, SAP30, UPP1, SEPTIN3, TMPRSS3, TSC22D3, ROR2, PTPN2, JPT2, NOP2, PSTPIP1, SLC7A8, HK3, TRIM6, NFIL3, SLCO4A1, ARL14EP, CSF1, RND3, ARRDC2, SMPDL3B, TMEM67, NFKBID, TMEM106A, HIF3A, FNDC7, PARP12, HCK, CXCL17, MYMK, GLRX, AFTPH, CLIC4, SSC5D, TAPBPL, TNFRSF9, LHFPL2, NAA25, ZBP1, FST, PRAM1, USP18, DCK, AIDA, SOCS1, SOAT2, DCLRE1C, PTPN14, HPSE, LGALS8, LITAF, PRDM4, ZNF697, APOBEC1, FAM241A, PARP14, COQ10B, NMRAL1, TLR7, SLC2A1, RHOU, INPP1, HSPB7, TULP1, MAB21L4, RNF19B, PFKFB3, SCIMP, PSAPL1, NFKBIB, MCOLN2, C1orf53, FCGR1A, TMEM239, COA5, ACP2, GPR35, PSME3, TRIM69, NOC4L, HCRTR1, FRMPD2, ZBTB16, QSOX1, TOR1AIP2, PSMB2, TAPBP, SGSH, OAF, GSDMD, CD72, NEURL1B, RASL10B, NLRP1, ADAP2, EIF2AK2, EVI2A, OR51A7, CITED4, RND1, CHGA, MTFR2, DAPK3, BTN1A1, EIF6, PSMB9, RIPK1, PAK4, PLK3, ALPL, GRINA, HPX, FSTL3, RGS1, SERTAD1, EMILIN2, PLEKHA4, SLC3A2, UBE2L6, JUNB, INSL6, RIPK3, ME3, SHISA5, GGCT, COX18, OTUD3, PPP1R3B, PSMD11, EFHD2, KLF6, CASP3, SLC6A12, PSAT1, GPR84, GDF15, NAA20, CTSA, PTPN22, BATF2, FCER1G, SREBF2, MSR1, TCIRG1, IL20RB, SBNO2, LCN2, SGCB, CACNA1S, RAB32, SEMA4C, PIWIL4, PDGFRL, BAIAP2, PRMT2IP, EFR3B, SETDB2, CCDC138, MAJIN, STX18, PDLIM7, ACER3, MCTP2, EPPK1, LGALS3, TNIP2, CRK, RHOC, NUBP1, MILR1, CD300LF, C11orf96, SLC4A11, LY86, ASB13, CYCS, COCH, HAP1, IL27, PLIN2, CCL2, DDIT4, ORM1, LAG3, IL10RA, MMP19, CD274, UBA7, AMBP, LST1, SOCS3, GXYLT2, TNIP1, CRYBG1, LY6K, MARCHF5, FYRD1, BID, ETV6, ADM2, CALCR, F10, NOP58, DCLK1, CD53, PSMA5, IGF2BP2, PTGS2, RGS12, TUBA8, MXD1, PLEKHS1, NHERF1, CCN2, COXFA4L3, LTBP1, SRGN, TMEM82, S100A8, LRG1, CFAP53, IL12RB1, CCDC88B, CRABP2, CST7, PPA1, SERPINE1, PTGIR, PRSS23, TDRD7, APOL6, CSF3, FKBP5, PDK4, TNFRSF1A, PIM1, ANKRD2, GMPPB, SFN, CXCL16, CCDC86, ST3GAL1, SAR1A, C1QB, CNDP2, LYVE1, PCGF5, ZC3HAV1, CCR9, CYRIA, POU3F1, TASL, AHNAK, GDF3, NOCT, LGALS9, ANXA7, IKBKE, IRF9, TNIP3, HEMGN, CHL1, TAP2, LY96, ABTB2, SCT, CTPS1, HMGA1, NKG7, CLEC4E, IL15, RELB, PLEKHO2, HTR7, DENND3, GPR162, ARL5C, FAM107A, CLEC4D, EREG, LARP1, SERPINB9, IRF2, SNX10, STAT3, RASD1, SHC4, PDXK, PLD4, FOXO3, PPP1R2, IFIH1, NCF4, KEAP1, FKBP1B, CFB, EPHA5, LGMN, GRN, PYY, MANF, P2RY13, RMDN3, ALDH1B1, ISG20, DAPP1, MYOM1, DUSP8, MLKL, PER1, KATNA1, PLAC8, PTTG1, LOX, C1QC, SAT1, ZBTB7B, MGAT4A, UBD, KLHL25, RPF2, RAD51C, CD14, HBEGF, LGALS3BP, CRLF2, STEAP2, LBP, TGFBI, NT5C3A, S100A14, IAPP, EPHB3, SPI1, CCDC93, MT2A, CYSRT1, LYN, NMUR2, THEMIS2, RNH1, CH25H, ARRDC4, KLRK1, DOK1, SEMA6D, MRPL45, TRIM25, ZNF791, OSMR, PPFIA3, LHX2, AOAH, GPR179, MISP, CMTR1, TOR1AIP1, SYNPO2L, SERPING1, AFP, NUP43, SPPL2A, NOD2, CRB3, FJX1, ADA, RNASE6, TRIM29, GPATCH4, GNA13, TTPAL, TLR3, LRRC25, GBA1, ERCC1, INAVA, CXCR2, P2RY2, SLC37A2, TRIM14, CCL5, DLL1, SDCBP2, ZNF296, MAPK1IP1L, GCH1, INHBA, ACKR1, SELP, TUBB6, SLC10A6, PSMB8, ALOX5AP, MMP8, MCM10, ADAR, PNO1, CD86, CALCA, SLC35F6, CRISPLD2, DNMT3L, H3-3B, ABTB3, SLAMF6, IL10, HERC6, SLFN5, HAL, DDX4, OGFR, F3, ATXN7, ANKRD52, TLR6, DNAJC19, ADAMTS9, CD68, SKOR1, TACR2, BTBD17, TOR3A, ENTPD3, TMSB10, WARS1, NR1H4, IRAK3, ACKR3, GPR65, CNKSR1, MAB21L3, IRF7, DNAAF10, C2, CSTB, DTX3L, B2M, HTRA4, UCK2, NRIP3, GPNMB, HELZ2, IFI35, HINFP, ANGPTL8, BCL2L1, DUSP2, GDPD2, ADAM8, ESD, SAMD9L, STK38L, MMS22L, PHYHD1, GLIPR2, TMEM213, OAS3, C1orf116, CELSR3, MYO1F, KRTAP11-1, ENC1, SAMHD1, NCOA7, CYP2U1, ANGPTL4, USP25, C19orf12, PRDX5, PSME2, SLC1A2, EBI3, ANKRD1, SLC31A2, SMPD3, ARL4A, TNFAIP3, INSRR, PLA2G7, IL2RG, TENT4A, ETV4, PPP1R14D, GNB4, FABP7, IFI44L, IL11, UPK1B, IL15RA, LDLRAD3, FFAR4, TENT2, HAVCR2, TENT5A, VARS1, KRT8, MARCHF1, TNFAIP2, RNF135, KCNK5, SREK1, MYC, TMEM221, SPATS2L, HAT1, TIMM8A, IL7R, CNOT11, C21orf91, TRIB1, MADD, RNF149, PLEKHG3, CREM, CXCL13, FGL2, INHBB, IFRD1, BPIFC, CLDN4, SNTB2, GZMB, RBL1, USB1, WHAMM, IFIT2, MYD88, SLC6A14, GDA, MITD1, RETNLB, SMC1B, TRIM21, TINAGL1, PSMB10, RAB4B, ADGRB1, MAFB, TAP1, CLDN2, FPR1, CXCL10, ERICH3, RSAD2, LAP3, BCL2L15, CRCT1, CA13, IFNB1, RNF225, UBE2D3, MVP, CHAC1, SLPI, BCL3, NMI, PPM1H, SPRYD7, TIFA, RFC5, NLRC5, CD47, WDFY1, BST2, AIF1, TACSTD2, NT5E, XAF1, MADCAM1, SLC25A25, VGF, SLC11A1, ASAP3, CGAS, CEBPD, SCN8A, ASS1, RHCG, SFRP1, MAFF, MS4A8, CARMIL1, TRIB3, AZI2, RBM3, ABCB1, LMO4, MCAM, CERK, GZMA, MS4A4A, GYPC, SPIN1, COL11A2, GRAMD2A, IL1RN, SDC3, IFI27L2, CP, WDR1, KLF2, IL6, NUPR1, TTC39C, GPAT3, SPIC, HK2, SLC2A6, RAB20, PML, CYP1B1, STING1, GTPBP2, AXL, DDIT3, NUAK2, GPR171, AREG, CLCN5, IL1B, DDX21, EGR2, ZFP36, RHBDF2, ALDH1A3, FAP, C1orf162, MS4A7, VCAN, IL13RA1, FAM3B, CD40, CMPK2, GPR31, TENT5B, SLAMF9, POT1, GRAMD2B, CFLAR, IGSF6, SIK1, PDCD1, CAMK2D, STEAP1, ARC, TMPRSS9, ITGA5, OGFOD1, HMOX1, TNFRSF12A, SQSTM1, ATP10A, FYB1, ALPK1, C19orf38, GK, QPCTL, DNASE1L3, PTX3, IL1A, SIGLEC1, GNL3, CDC42EP4, IRF1, IER5L, MTHFR, ASCC3, P2RX7, UPK3BL2, C1S, PDE2A, SPINK2, FBXL5, STARD5, MTHFD2, CCRL2, BEAN1, STAT2, SPTLC2, MOV10, VAV1, ITSN1, ASNS, RUNX1, TCF23, ASB4, SNX20, RHOB, CD69, KCNE4, DMTN, UBAP1, HSH2D, EPSTI1, ICAM1, WDR43, DAXX, TNF, SLC7A5, ATF4, NUS1, ANXA3, RGS16, ZNF593, RNF114, SLC15A3, NFKBIE, MMP14, LPXN, CLIP4, IL12B, ADGRG3, DCP2, CLCN7, IKZF4, SNX5, GADD45G, JAML, SUV39H2, ACOD1, PRM1, SUSD6, POP1, TGM2, PIM3, TLR2, SLC66A1, B4GALT5, CADM3, SELL, DOC2B, SH3BP2, UBE4B, BASP1, GFPT2, OGDH, ISG15, UBE2L3, APOC2, SURF4, SP100, NRG1, NINJ2, ANKFY1, RGCC, TMEM37, KLK1, TSPO, GARIN4, SYT8, THBS1, SLC23A3, PLA1A, RIN1, FGD3, NAMPT, TNFSF13B, FHIP2B, TMEM192, RALGPS1, ARG2, MEF2A, TREX1, PTPRO, SMOX, IL18BP, IER5, SLAMF8, APOD, MORC3, DPYSL5, NFKB2, S100A9, SLC36A1, CTTNBP2NL, DDI2, IGF1, SEMA4D, CNGB3, MX1, PRF1, ETF1, C3AR1, BST1, CREB5, OASL, TIMELESS, NFKBIA, CXCL9, PSMA4, FMNL2, KCNA4, MAD2L2, PARP9, ADGRG5, PTAFR, TGM1, TMED5, HECW1, LUC7L2, HIF1A, HSPA1A, CALHM6, PSME1, CYP7B1, IL2RB, SOD2, PGF, DIO2, FOSL1, TMEM128, RNF31, NUP50, FAM234B, SLAMF7, COL18A1, TREML2, CSRNP1, DHX58, IRF5, CARD14, MAP3K6, PDSS1, ZCCHC2, TLR1, CEP170B, TRMT61A, LBX1, SLC25A22, ARHGAP8, ZNFX1, N4BP1, PARP11, SLC39A14, CHMP4B, ATF3, ADM, FSCN1, SEMA7A, MRPS18B, UBTF, AMN, KCNAB1, SKIL, TMEM171, EIF2S2, TRIM16, GNL1, LTBR, FPR2, ARF4, CARHSP1, TUFT1, MYRIP, MARCKSL1, PARP10, SELE, AMIGO3, DUSP28, RBM43, PLAUR, RIGI, TBK1
Column: mmc15.xlsx-DEGs-GSE599185_https_pubmed_ncbi_nlm_nih_gov_23365422_SARS-CoV_infected_Mice_lung_3_samples_Mice_lung-Mock_3_samples_945_upregulated_1100_downregulated

Genes (1095): DAAM2, REEP5, TSBP1, ANG, ARVCF, OGN, PRR15, DGKZ, FZD7, ADK, ITGB5, CTNND2, GNG11, PHACTR2, PCNT, DYNLL2, TNS3, ZNF532, TMTC1, VPREB3, FHL1, NAXD, HDAC11, SEC62, SOX18, RNASEH2C, RASL12, FMO5, FANCB, MIA, CYP1A1, FECH, ACSS1, SCUBE1, TET1, ARHGEF19, COXFA4L2, SCN7A, CYB5A, NEDD4, ATP2C1, ECM2, FAM91A1, ATRAID, MYL9, DHRS3, GOLIM4, TMX3, OCIAD2, LRRN3, GAS6, POLR3G, MID2, NPY1R, PLEKHB2, THBS3, NRCAM, SPRY1, PKD2, GPT, WSCD1, EPOR, CNPY2, KLHL13, CHST2, SFRP2, NOXA1, PFKM, WIF1, NEU2, ST8SIA4, PON1, TCEAL1, SCGB1C1, TMEM109, KCNK3, AMZ1, KATNAL1, RPRML, TNXB, RASGRP3, TPCN1, MOSPD3, TBXA2R, AGMO, MATN4, TMEM132D, L3HYPDH, VIPR1, COXFA4, TSLIG2, RBP4, TIMP2, KRTAP17-1, FBLN1, OAZ2, HADH, PLBD1, UBE2N, RBP1, MCIDAS, AHR, ARHGEF38, PHPT1, TMEM44, CDC14B, PADI3, PLTP, CDH16, RPL27A, MPC2, SERPINF1, SORL1, CLDN18, NKAIN4, MCCC2, EMID1, TXNRD3, APLN, LRRC20, ABHD4, ADRB3, PPP1R14A, SERPINB1, SELENOH, CDKN1B, EFCC1, DAPL1, CAVIN2, SRPX2, LTBP4, FAM222A, GYG1, FHIT, CCL27, CAMKK1, WDR45, NBEAL1, MSRB2, PPP2CB, NAP1L1, PAM, TRIL, CLEC3B, MANBA, GAP43, ELK3, ARL15, SMC4, SYNE1, EIF4A2, ABI3BP, TSPAN32, KCNS3, SPECC1L, RFTN2, CLMN, MESP1, SH3BGR, HACD3, ATP2B2, BNIP3L, PDLIM3, PMP22, CYP26B1, TSPAN2, IRF4, RTKN2, TSHB, PRRG1, CASTOR2, MEX3B, PTPRB, CCDC186, MAP2K6, GUK1, CXADR, FMO2, TACR2, WFDC1, ASPA, STAT5B, HYAL2, GPR34, CLEC4G, PTEN, STEAP3, SMAD9, SLITRK6, ASPN, INSYN2A, SFTA2, FAIM2, C1orf35, APPL2, ETV5, PDK2, NHERF2, SPTSSA, SPINT2, TACC1, AGO4, TBC1D30, TM7SF2, RAD50, TPPP3, C10orf53, ADGRG6, GREB1, PLEKHB1, CD81, KIFC2, MID1IP1, CCR6, SUSD4, SERINC5, RNF150, NDST1, RGS3, HSPA12B, HMG20A, ADI1, DDAH2, PDGFA, DMPK, AK3, PIEZO2, CREBL2, C1QTNF7, RAB40C, CLSTN2, SAT2, RAB5B, CMTM8, SLC22A23, GRIN2C, COPZ2, FGFR2, ACOT13, RAB44, ZER1, EGFL6, RHEBL1, PPID, RDM1, MYO1B, UBE2A, MPV17, GABRP, ACE2, DIPK1B, MYH10, TPPP, ZNF467, YPEL3, HACL1, NENF, NGEF, GDF10, NECTIN3, RCAN2, ANO1, TBX2, GMCL1, POLR2E, KITLG, CRTAP, HECA, CFAP20, CAMK2N1, GCHFR, LTBP2, ACOT7, FGF10, KLK8, CPED1, DPYSL3, TSPAN15, LENG8, ALDH3A1, HUNK, MYCT1, COX4I2, HTATSF1, C12orf57, LAMA3, CTF1, LDB2, FOXP1, PPFIBP2, BSG, CD2, REM1, CCDC126, ZMAT4, TSPAN18, ANTXR2, TST, GRB7, STMN1, RNF186, MSH2, P3H3, GUCY1A1, KIF26B, CAB39L, PRKAA2, CYP39A1, ADD3, FXYD1, ZDHHC3, DDX5, TMEM178A, NOP10, SVIP, SLC16A11, RTN2, CXCL12, MACF1, IZUMO4, CRIP1, ENDOU, EZH1, OPRM1, RGS11, PCBP3, MMP15, NKX2-1, IGSF10, JCAD, AIF1L, ZNF503, FGFR4, SLC26A11, ELAC1, NME4, PLEKHG5, MACROD1, ABCA5, IDUA, MME, PINK1, IL17RE, CFAP161, KBTBD11, BPHL, PITPNC1, NADK2, GLI1, ZNF362, SEMA3B, EVI5, SRPK3, HCFC1R1, PEX6, ALDH6A1, SLC29A1, TFRC, CDK19, PNKD, PDZD2, BCL7A, DUSP3, DACT3, MYCN, CDR2L, PIK3R3, DCLK3, DNAH5, EPHX1, ATP13A4, MAOA, HSD17B4, TGFB3, CPNE5, GPC3, HSD17B8, ACOXL, CNGB1, ELF5, EMB, USP11, CHRDL1, CALCRL, ESPN, RGS9, PPM1L, H2AZ2, QPCT, ARRB1, EVC, C17orf58, MIB2, PCBD1, PM20D1, PGM2L1, CD79A, BTBD6, RAVER2, MRC2, CACNA2D1, BEX4, CAPRIN2, DCXR, BCL11B, ADRB1, ANAPC11, SCGB3A2, AGAP1, ZNF318, ZBTB44, ZDHHC1, TBX3, PPP4R4, STMN2, REEP6, HES2, PCDH12, THRA, PCP4L1, ESYT3, CTDSPL, COL16A1, SCUBE2, CLDN8, OMD, TTC28, CADPS2, MRPL34, SPNS2, PPP1R9A, SEMA3C, HEY1, ME1, FABP5, ARHGAP21, DDX46, CAT, SLC25A36, STAB2, COX7A2L, SSPN, CDC25B, LOC728392, SLC48A1, MGAT3, HOXA7, TLN2, SCRN3, OST4, WNT1, HSPA4, ARHGEF28, TPGS2, CD3G, GPRASP1, ST6GALNAC6, ADGRL1, LTBP3, HYDIN, REPS2, CFAP74, CHD3, MRC1, RPRM, GRP, TMEM106C, CHST7, ZNF521, PDCD4, GSTZ1, RTKN, NREP, TOX3, TMEM42, WSCD2, KDR, LXN, ACTC1, RGS2, GPIHBP1, ALDH2, MLC1, CD36, FAM161A, USP20, MMD, SSR1, FZD2, KCNA6, SH3D19, DIXDC1, LDHB, PREX2, SORT1, FABP12, C1QTNF2, SPTBN1, MARCHF1, KIT, RETSAT, SCAMP1, IMPDH1, CNST, MTSS2, PTK2, ADAM19, TRMT2B, LEF1, TMEM100, MYORG, PYGM, IVD, PPIG, TMEM232, PPM1B, TMEFF1, TWSG1, GATA6, TMEM116, C6, MPST, SLC38A5, PIGP, FMOD, LRRN2, ENTPD5, SLC15A2, CRYZ, LTC4S, IQCC, APOC1, LBH, ZNF704, FCER2, SCX, LYZL4, BMP4, VPS51, POR, KCNQ1, CCDC159, SNAP23, BAIAP2L1, LGI3, SMAD5, MMP11, NAPSA, SLC17A5, PLEKHD1, SHISA2, PAMR1, COL14A1, SLC5A12, ART4, FCGRT, TCIM, VMAC, BCAN, IDH2, ANGPTL7, PLOD2, NRN1, NPNT, C9orf152, RABGAP1L, DDC, SPINK4, CYP2F1, ABHD17A, PTPRU, ITGAM, DZANK1, PPP1R3C, MPPED2, PRICKLE1, NTN4, NAA50, ZZZ3, SNX21, HKDC1, COBLL1, ACKR4, MAGIX, LRRC8B, GFRA2, HNRNPC, XPC, CYGB, JMJD8, LAMA2, NOTCH4, SYTL2, MARVELD1, ST6GALNAC2, NRBP2, MORN1, ABCA2, OSBPL10, TLE2, ACP6, TMTC2, EML1, NR1D2, MIGA1, INVS, RAMP1, DNAJA4, TECR, PNLIPRP1, LRRC4B, ACACB, SEPTIN3, HR, HMCN1, TMEM132A, UNC13B, IFTAP, GREM2, C1orf54, RASSF3, TCF21, DYNLRB2, HIC1, TBC1D9B, MAPK3, SLC7A10, DIPK2A, FGF1, TMEM50B, AQP1, TEAD2, RBMS3, SLC26A9, CRACR2B, NDUFB11, SIRT5, TRIM2, ZNF664, NR2F2, CSAD, ID4, NR2F1, PCCA, DHRS7, FOXF2, CNTN1, FKBP7, PPDPF, EPB41L4B, ALDOC, GDF1, LPCAT1, NHLRC2, AFG1L, DDO, PDE8B, HLA-DOB, NONO, ALDH4A1, USHBP1, GSTT1, LRP6, H3-3A, EPHB6, UPK2, SLC24A3, CR2, PRKAG2, PCOLCE2, FN3K, CYREN, TIE1, SPON2, GJA4, EMCN, PRKCB, IPO11, PHLPP1, DNAI3, PLCH2, PRKCZ, ARHGEF25, WNT10B, NPW, HEXIM2, VLDLR, FAM149A, MYO5C, SAMD12, MFAP4, MMGT1, PCCB, LRRC17, PIGQ, VEGFA, CDH2, SETD7, RIDA, EFNB2, RCN3, CADM1, PROCA1, SH3TC2, CYBRD1, SGCE, ANKRD24, NIPA1, NGB, ACACA, ZNF106, CD3D, KAZALD1, ABLIM3, PRDM6, AKAP7, LCLAT1, PXMP2, SYNE2, CASZ1, MAMDC2, MBNL3, RBPJL, ALOX5, KLHL24, BPGM, TFCP2L1, SNAI2, PURA, TSPAN17, AMHR2, TBC1D10C, HLF, TMEM200A, KIF26A, SCN3B, PLK5, STARD9, FBLN5, FAM234A, ECHDC2, SMIM11, RNF207, FAM162A, PLXDC2, SCRN2, MYH7B, KCNN2, TESC, CDK14, MEIS1, MAOB, KIAA1958, CTSF, SERF1A, LRRC23, TMEM119, C2CD4A, LURAP1L, MFAP5, EPHA1, FAM20A, COX6B2, NEURL2, PRPS2, ZFTRAF1, HNMT, TMEM14A, GULP1, AQP11, SLC4A5, CCKAR, SOX17, ARSK, BMP3, PLAGL1, SLC34A2, SMPDL3A, PPP2R2B, SESN1, LUM, MGLL, PLEKHA6, SLC24A4, TAF2, IGFLR1, SMO, CEP70, CPB1, THBD, SH3BP5, VAPB, MAP1LC3B, ETV1, GATD3, VSNL1, AARD, SNED1, ANP32A, MCC, FXYD2, PTPDC1, TSPAN12, ERC2, ARAP3, ANTXR1, PRKAR2B, RAB3A, TMEM132C, MEIG1, RNF103, DCAF8, RP9, RPA1, ZFAND1, GPRASP2, MYOM3, DPT, CBX6, TEX11, ITGA8, B4GAT1, HSPG2, RTN1, PDZK1IP1, RAD21, QDPR, FOXN3, CBS, OR6P1, SYT3, KCNIP4, CNR2, FABP1, RNASE2, GPR153, PALLD, ADARB1, TEF, TINAG, DUSP26, MTURN, TIAL1, HMGCS2, P3H4, KLHL21, ADAMTS10, EDIL3, ACAA2, MAF1, GTF2I, KLHDC8B, GNPAT, VEGFD, PIPOX, RPL31, CENPX, LAMP3, BMX, FAM13A, CPE, ARAF, SEMA4F, SNAP25, SLC35F3, LY6G6D, EMC9, MAFA, RNF170, GLCCI1, ATP2A3, DNAI1, ZBTB4, CAV1, SNTA1, GAMT, TMEM35B, LRRC26, PLET1, INPP5A, IKBIP, MISP3, DNAH6, SCARF2, CBR1, FBXL16, WHRN, PGRMC1, DPP4, ENTPD8, IGFBP6, PHF24, IRS1, PIR, FBXL20, CROCC, VIPR2, KRT23, RIPPLY3, RAP1GAP, DRC12, INMT, IDS, BACE2, OSBPL6, ITPRID1, PGM5, PLLP, SIPA1L1, FAM174B, ELAPOR1, PLA2G1B, SIX5, PRXL2C, KCNJ13, NME9, KRT222, MYH7, SNCAIP, NPR2, LPAR3, AMPH, FMO1, ATP6V1C2, PNCK, PRSS8, APOE, RALGAPA1, LIMCH1, KLHL17, STAG2, CCDC42, CFH, PCYOX1, BEX1, AAMDC, CHI3L1, S100G, COLQ, MXRA8, SLC25A4, OXLD1, METTL24, PCMTD2, HIGD1B, MTCL1, TCEA3, SHE, ELOVL1, APLNR, RAB12, RNASE4, KANK4, IPO8, CPM, NOL3, C4orf33, AIFM3, AASS, DPYSL2, SLC46A1, BCAM, PHAF1, COLGALT2, CA11, LRAT, TMEM64, PTOV1, SMARCA2, CHAD, IFT80, MVB12B, SNX22, TTC38, MAP1LC3A, CHST3, WDR6, BMF, YAF2, ADH1C, GPRIN3, IGF1R, SFTPD, CAMK1, SYNM, RPS11, TYRO3, RMDN2, MPND, EID1, OAT, NAXE, PTPN5, DYRK1B, SMIM13, TMCC3, EDNRB, FGF18, SLC18B1, EFNA1, TMEM35A, KIAA1217, ABHD14B, TMEFF2, ZNF354C, NDNF, CBX5, IGFBP2, KLHL9, CDKN2C, SEC14L3, TTC3, PHB1, RASD2, MAPT, MEGF6, TSPYL4, DSP, DIRAS2, CHADL, RAP2A, CMC2, ENPEP, USP48, GNG8, FAM181B, CAV2, LRP4, SLC22A17, SP5, PROSER3, LRP2, PCYT2, SNX25, ABCA1, MEST, TSPAN13, MYH14, VEGFB, NUP35, PCDHAC2, C5, ANAPC13, MXRA7, PIK3R2, ZMAT1, TNFRSF19, HHIP, TMEM38A, CEBPA, SOX4, FBP1, SORD, FAM13C, VKORC1, CST8, SLC44A3, LRRC74B, UPK3A, FGF23, NME3, TCP11L2, RAB6B, NNT, ALG14, HOXA2, GSTK1, MAPK8IP1, OXCT1, TRNP1, SHISAL1, DNAH8, LIFR, ITPR1, KMT5C, SFT2D2, CUX2, PRXL2B, PAIP2, C16orf89, PRR18, TMEM184C, CIB2, SFTPB, EPDR1, DBP, APLP2, RNF144A, PAQR6, SLC25A35, PLCB1, EXOSC7, CIBAR2, CX3CR1, ZNF260
Column: mmc15.xlsx-DEGs-Unnamed_3

Paper: PMC8020120 (part 5 of 7)
